Source: Rummagene, which extracts columns of genes from supplementary tables. Genes are given as human symbols even where the study used another organism, and not in the table's order.

Genes (9): CDK2 ITK KDR KIT MAP4K1 PAK6 PDGFRA PHKG2 STK24
Column: main.nxml--Abbreviation
Caption: Sunitinib exhibits a broad range of inhibitory activity against nine representative protein kinases (**Table 1**)  Inhibitory activity of Sunitinib against various protein kinases [11]KITPDGFRAVEGFR2PHKG2ITKHPK1MST3PAK6CDK2

Paper: PMC9798139
